Paper: PMC12950379
Source: Rummagene, which extracts columns of genes from supplementary tables. Genes are given as human symbols even where the study used another organism, and not in the table's order.

Column: mmc12.xlsx-Sheet1-Unnamed_10
Genes (722): AATF ABCB1 ABCC4 ABI2 ABI3BP ACACA ACCSL ACER3 ACTB ACVR2A ADAM10 ADAM12 ADAM28 ADAMTS17 ADISSP ADK ADNP AEBP2 AFF2 AGRN AHCTF1 AHCYL2 AHI1 AKIRIN2 ALDH18A1 ALKBH8 ALMS1 AMBRA1 AMY2A ANKRD12 ANO6 ANTXR1 AP1M1 AP1S2 AP5M1 APBA1 APC APP AQR ARAP2 ARB2A ARFGEF1 ARHGAP15 ARHGAP24 ARHGAP26 ARHGAP27 ARHGAP5 ARHGEF7 ARID1A ARID1B ARIH1 ARL15 ASPH ASXL2 ATAD2B ATF2 ATF7IP ATMIN ATP1B3 ATXN10 ATXN7 AUH AZIN1 BACH2 BBS9 BCAR3 BCL7A BMP2K BMPR2 BRAF BRD1 BRD2 BRF1 BRWD3 BTAF1 C2CD3 C2CD5 CAB39L CACNA1C CACNB4 CACUL1 CALM2 CANX CAPG CAPN15 CAPZA2 CAPZB CARF CASK CASP6 CCDC171 CCNYL1 CCSER1 CCSER2 CD200R1L CD2AP CD44 CDC42 CDC42SE2 CDC5L CDH1 CDK13 CDK14 CDKAL1 CDKL2 CELF1 CEMIP2 CEP128 CEP152 CEP85L CERK CGNL1 CHD9 CHIA CHST15 CLASP1 CLASP2 CLIP1 CLOCK CNST CNTLN COG3 COG5 COG6 COL3A1 COL4A1 COP1 CPEB3 CPSF3 CPSF6 CREB5 CREBBP CRIM1 CRYGN CSK CSNK1E CSNK1G2 CTDP1 CTDSPL CTDSPL2 CTNNBIP1 CUL1 CYRIB DAD1 DAPK1 DCAF5 DCBLD2 DCLRE1C DCPH1 DCUN1D2 DCUN1D4 DENND1A DENND2B DENND4C DENND5A DERA DHX15 DIAPH3 DIS3L2 DISC1 DNAJB6 DNAJC3 DOCK1 DOCK4 DOCK7 DOT1L DSCAM DSCAML1 DTNB DYSF EBF1 EDC3 EEFSEC EFL1 EIF2B3 ELF2 EPC1 EPHB6 EPN2 ERBIN ERCC6L2 ERCC8 ERGIC2 ERO1A ERP44 EXD3 EXOC6 EXOC6B EXTL3 EZH2 FAM135A FAM13B FAM53A FAM53B FAM76B FANCC FARS2 FBH1 FBXL17 FBXO11 FBXW11 FBXW7 FDFT1 FER FGFR2 FLVCR2 FNDC3A FOCAD FOXK2 FOXP1 GALNT10 GAPVD1 GBE1 GBF1 GCH1 GDE1 GEN1 GHR GIGYF2 GJC2 GLCCI1 GLS GMDS GMIP GNG2 GNPAT GOLM2 GPALPP1 GPATCH1 GPATCH2 GPBP1 GPRIN3 GRHL2 GSTA3 GTF2F2 HABP4 HAGHL HDAC2 HDGFL2 HDGFL3 HEATR5A HECA HIBADH HIPK3 HIVEP2 HNRNPAB HNRNPUL2 HS2ST1 HS6ST1 HSF1 HSP90AA1 HSPG2 IBTK IDE IFT80 IGLL1 IKZF3 IL16 IL1R1 INPP4A INPP5A INPP5D INTS8 INVS IP6K1 IPO5 IQGAP3 IQSEC1 IREB2 IRF8 ITCH ITGA9 ITPR1 ITSN2 IVNS1ABP JADE3 JAG2 JAK2 JCHAIN JPT1 KANSL1L KARS1 KCNH1 KCNS3 KCTD5 KDM4B KDM4C KIAA1328 KIF13A KLHL15 KLHL18 KLHL24 KLHL9 KMT2C KMT2E KMT5B KREMEN1 KRR1 LAMP1 LBR LCLAT1 LCOR LCORL LDHA LDLRAD3 LDLRAD4 LEMD3 LMBRD1 LRRC1 LRRCC1 LSP1 LTBP1 LYN LYRM9 LZTFL1 MALT1 MAML3 MAN2A1 MAP2K4 MAP4 MAP4K4 MAP4K5 MAPK1 MAPK10 MAPK14 MAPK15 MAPKAP1 MARK1 MARK3 MAST2 MBD5 MBNL1 MBNL2 MBOAT1 MCC MCF2L MCM3 MCTP1 MCTP2 MDN1 ME1 MED12L MED13L MEF2A MEMO1 METTL24 METTL25 MGA MGAT4A MGAT5 MIB1 MICAL3 MID2 MINDY4 MKI67 MKLN1 MKNK2 MLLT10 MMP24 MMUT MNAT1 MOB2 MON2 MORC3 MRPL3 MRPS31 MSH4 MSL3 MSRB3 MTFR1 MTM1 MTMR10 MTMR8 MTMR9 MTR MTUS1 MUC13 MUC16 MUC2 MVB12B MX1 MYCBP2 MYH9 MYO9A N4BP2 NAA16 NADK2 NAP1L1 NAPRT NAV1 NBAS NBR1 NCKIPSD NCOA2 NCOA7 NCOR2 NEK7 NEMF NFATC2 NFATC3 NFIC NIBAN1 NIF3L1 NISCH NPM1 NRBP1 NUGGC NUP205 NUP85 NUP98 OPHN1 ORC4 ORC5 OSBP2 OSBPL10 OTUD7A OXCT1 OXR1 P4HA2 PAK1IP1 PAK2 PALD1 PAN3 PAPOLA PARD3B PARL PAX5 PCMT1 PCNT PCNX1 PDE7B PDGFD PDLIM7 PDS5B PHF14 PHF20 PHF3 PHLDB2 PHLPP1 PHTF1 PIAS2 PIK3C2A PIK3CB PIK3CG PIP5K1B PJA2 PKNOX1 PLA2G4A PLOD2 PLPP1 PLXNA2 PLXNC1 PMS2 POC1B POGLUT3 POLD3 POLG POLR1A PPFIBP1 PPIG PPM1B PPP1R12A PPP2R5A PPP3CB PPP4R1 PPP6R2 PRDM11 PRIM2 PRKCD PRKCZ PRR14L PRR5L PSPC1 PTEN PTK2 PTMS PTP4A2 PTPN12 PTPN3 PTPRC PTPRE PTPRF PTPRT PXN QTMAN QTRT1 R3HDM1 R3HDM4 RAB11A RAB2A RABGAP1 RABGAP1L RAD51B RALBP1 RALGAPA1 RALGPS1 RALGPS2 RAPGEF5 RAPGEF6 RARB RARRES1 RARS2 RASAL2 RB1 RB1CC1 RBFOX2 RBM34 RBM39 RBMS1 RECQL REL RELCH REPS1 RERE REV1 REV3L REXO1 RFC1 RFC3 RFTN1 RGL1 RIC1 RIF1 RNASEH2B RNASEK RNF13 RNF138 RNF145 RNF220 RPS6KA5 RPS6KC1 RPTOR RREB1 RRN3 RSBN1L RSRC1 RTN2 RTN4 SACK1D SAMD11 SAXO6 SCAF11 SCAP SCFD2 SCRIB SCUBE1 SCUBE2 SCYL2 SDCCAG8 SELENOS SENP5 SERGEF SESTD1 SETBP1 SETD3 SETDB2 SGK3 SGPL1 SHB SHOC2 SKP1 SLC10A7 SLC12A4 SLC16A10 SLC22A15 SLC22A23 SLC25A13 SLC2A13 SLC36A4 SLC49A4 SLC9A6 SLC9A7 SLF1 SMAD1 SMAP1 SMARCA2 SMARCD3 SMC6 SNRK SNX10 SNX13 SNX25 SON SOS1 SPICE1 SPOP SPPL3 SPRED2 SPTLC2 SRGAP3 SSBP2 ST3GAL6 ST6GAL1 STAG1 STARD3NL STAU2 STK24 STK3 STRN STS STX2 STYX SUCO SUSD6 SYNE1 TAB2 TAF8 TAP1 TAPT1 TARDBP TARP TBC1D14 TBC1D23 TBL1X TCF12 TCTN1 TCTN3 TET1 TEX2 TFDP2 TGFBRAP1 THOC1 THRA TIAM2 TIMD4 TIMM44 TLCD4 TLK1 TM9SF3 TMCC1 TMEM131 TMEM266 TMEM63A TMPO TMX4 TNFSF11 TNKS TNPO3 TPD52 TRAF3 TRAK2 TRAPPC10 TRIP12 TSPAN14 TTC17 TTC39C TTC7A TTC7B TUBGCP2 TUT4 TXNDC11 TXNDC9 TYK2 U2AF1 UBAC2 UBB UBE2D1 UBE2D2 UBE2E2 UBE2K UBE2N UBE2Q2 UBE2W UBE3A UBE3D UBE4B UBP1 UCHL3 ULK1 UNKL USP25 USP3 USP34 USP45 USP51 USP7 USP9X UVRAG VASH1 VMP1 VPS13B VPS13C VPS8 VWA8 WAPL WASHC3 WBP4 WDR20 WDR33 WDR37 WDR48 WDR59 WDR7 WRNIP1 XPO1 XPO4 XPO7 XYLT1 YBX3 YTHDF3 YWHAE ZBTB10 ZBTB38 ZBTB46 ZCCHC7 ZCCHC8 ZDHHC13 ZDHHC3 ZFPM2 ZFX ZMYM2 ZNF276 ZNF280D ZNF318 ZNF451 ZNF516 ZNF609 ZNF638 ZNF644 ZNF704 ZNF827 ZZZ3
